Gene lists read by software from the paper's tables and supplementary files (Rummagene). Names were converted to human gene symbols, whatever the organism studied; row order is not kept.

Genes (30): ACAN, ADAMTS17, COL11A1, COL27A1, COL9A2, CREBBP, CYP19A1, DNMT3A, ESR1, EZH2, FBN1, FBN2, GDF5, GNAS, H1-4, IGF1R, IGF2, IHH, LTBP2, MATN3, NPPC, NPR2, NSD1, PDE3A, PIK3R1, PTH1R, PTHLH, SETD2, SOX9, WNT5A
Column: apem-2019-24-1-2.nxml--Gene
Caption: to bone [32-34]. Mutations in these proteins underlie a broad spectrum of skeletal dysplasias (**Table 1**)  Genetic causes of linear growth disordersExtracellular matrixACANADAMTS17COL9A2COL11A1COL27A1FBN1FBN2LTBP2MATN3Spondyloepimetaphyseal dysplasia (biallelic)Intracellular signalingCREBBPGNASPDE3ASOX9Paracrine signalingGDF5IGF2IHHNPPCNPR2PTH1RPTHLHWNT5AEndocrine signalingCYP19A1ESR1IGF1RPIK3R1Epigenetic regulationDNMT3AEZH2HIST1H1ENSD1SETD2

Paper: PMC6449614
